Paper: PMC11850729
Source: Rummagene, which extracts columns of genes from supplementary tables. Genes are given as human symbols even where the study used another organism, and not in the table's order.

Column: 44319_2024_361_MOESM1_ESM.pdf-1-Unnamed_0
Genes (41): USP37, USP27X, USP35, USP10, PAN2, USP25, USP43, USP14, USP18, USP38, USP20, USP28, USP22, USP15, USP1, USP12, USP13, USP19, USP32, USP39, USP36, USP21, USP33, USP24, USP34, USP11, USP29, USP16, USP44, USP4, USP42, USP26, USP3, USP2, ZUP1, USP40, CYLD, USP45, USP17L2, USP30, USP31

Column: 44319_2024_361_MOESM1_ESM.pdf-2-USP46
Genes (50): ATXN3, USP53, OTUD3, STAMBPL1, ZRANB1, EIF3H, OTUD5, STAMBP, USP9Y, OTUD1, PSMD7, USP54, OTUD7B, USPL1, COPS6, USP6, PSMD14, OTUD6B, UCHL1, USP8, MPND, USP51, USP47, USP48, PRPF8, USP9X, BRCC3, USP7, USP5, MYSM1, EIF3F, OTUD6A, OTUD4, USP50, VCPIP1, UCHL5, OTULIN, JOSD2, OTUD7A, UCHL3, TNFAIP3, USP49, OTUB1, BAP1, JOSD1, ATXN3L, DORIP1, YOD1, OTUB2, COPS5
